Source: Rummagene, which extracts columns of genes from supplementary tables. Genes are given as human symbols even where the study used another organism, and not in the table's order.

Genes (8): C6, C5, C2, C4A, C7, C12orf57, C3, C9
Column: 13568_2017_Article_429.nxml--Longitude
Caption: Northeast India. The honey samples were obtained from bee keepers during February to June 20**1**  Geographical location of the honey samples used in this study92.74°C2C3C4C5C6C7C8C9C10

Paper: PMC5483214
